Gene lists read by software from the paper's tables and supplementary files (Rummagene). Names were converted to human gene symbols, whatever the organism studied; row order is not kept.

Genes (26): ETV2 ERF SPDEF ETV4 ELK1 ETS1 SPIC SPIB ETV5 ELF1 ETS2 GABPA ETV6 FEV ERG ELK3 ELF4 ELF3 ELF2 ETV3 ETV1 ETV7 ELK4 EHF ELF5 FLI1
Column: 13072_2016_65_MOESM5_ESM.xlsx-Sheet1-ETS_Factor

Genes (42): GRIP1 CTSS PLEKHH2 ENPP3 PLPPR3 DHRS2 VAV1 IGFBP4 CD24 TMEM233 PDGFB KISS1R FAM133A RINL GBGT1 DOCK2 MT4 HEPACAM2 RASSF5 AEBP1 PPP1R16B TMEM158 ARHGDIB CD53 MEX3B APOE CD33 IGDCC4 SPI1 IRAG2 CFAP95 AIF1 FEV CORO1A ACSS2 WAS MYO1F NCKAP1L PRG2 PLCB2 APOBR LYZ
Column: 13072_2016_65_MOESM9_ESM.xls-PU_1_KD_SigGenes_txt-gene

Genes (106): IL1R1 ZNF630 H2AP WFS1 GP6 GABBR2 TAC3 RHOB CD226 TIMP2 GOLGA7B GABRE RASSF5 LDOC1 GBP2 NTS GBGT1 PRSS3 AIF1 ULBP2 STC1 ZNF718 SLC7A8 SYK MME HEPACAM2 PI16 IFITM2 STXBP5 IL13RA2 HMGCS1 HCLS1 MAGEB16 DOCK2 TIMP1 SCG3 CALB2 ITGA2B CMKLR1 LAMB3 PIK3CG TNS4 PASD1 KISS1R MX2 FLT1 GABRA2 NCKAP1L GJA4 CTSS PPP1R16B IRAG2 CD37 CSF1 LCP1 EN1 CPZ CORO1A APOBR CA3 CTSE FYB1 CALB1 IL6ST CPXM1 ARHGAP22 NDRG1 C11orf21 FN1 REN SYTL5 ITGA3 SLC26A9 ARHGAP15 SLC6A8 CD24 PRG2 WAS PNCK PRR9 PBX1 INPP5D FAM133A PLCB2 CD53 TMEM233 ARHGDIB IL10RA PERP APOL1 TUBA3C ARL4C CLCA1 VAV1 ACSL4 SPI1 IGFBP4 RSAD2 GDF2 PRSS1 CMPK2 FADS1 RAB27B DLK1 NPY1R ITGB2
Column: 13072_2016_65_MOESM9_ESM.xls-PU_1_KD_SAHA_SigGenes_txt-gene

Genes (1167): SCN4A ZNF672 COLEC11 CD24 TMSB4X ACSS1 AZU1 ZIK1 MT1G FKBP10 H3C10 IRF6 CKMT1B RLN3 PLPP2 CCL24 HIVEP2 SMARCD3 EN1 GAL3ST4 RTP3 HSD11B2 MYH14 ZNF223 QSOX1 PPM1N FLOT2 FCGRT GSTM3 NPY1R TMC7 MYT1 UBE2E2 SORCS1 RHOV ITGB3 KRT8 SCPEP1 SBK3 PRR35 SYP FADS6 PLP2 FLT4 DHRS2 S100A4 SMPDL3B IL2RB ITGB7 ARHGAP8 MYO1G KCNC3 NPDC1 PLEKHG6 ID2 KLK8 GNB5 CKMT1A TWF2 RHOB AEBP1 IFI27L2 ANKRD33 KLHL3 OCA2 SLC25A29 SEMA6B CTSL HBZ EIF4E3 CKM VWA5A CSPG4 PLXND1 NEO1 LAPTM5 KIAA1549 LAMP3 CD164L2 SFXN3 SH2D1B PDIA2 MMP9 A1BG CRYM EPPK1 CREB5 S100A16 TMEM59L SLC38A3 PXDC1 CSAD PAK1 ANKRD33B CCL26 GATA5 DPYSL5 RGS20 ALDH2 LGALSL SRCIN1 PYGL CD53 SCRN1 CAPG METTL27 PLPPR2 INPP5J NPTXR SULT2B1 MYO5A LYZ DLL4 SYT7 PRRT2 TRIM74 PHGDH CEBPB CCDC27 KRT80 GATA4 PPP1R14C NFATC4 DDAH2 TF FXYD7 SLC27A1 TSC22D1 LANCL3 H2AC14 MYO7A PDK2 CAPN11 MYCL ST3GAL5 ABCG4 CHAC1 GRK5 NCF4 ADGRB2 CLIP2 SLC13A4 TMSB15A GPSM3 CD226 MAP4K2 GDF15 HAPLN3 KRT18 ZNF334 ARHGDIG CTSF ANKRD63 CCDC116 S100P CDK5 ENO2 CTSZ EIF4E1B TSPAN32 SELENOM VANGL2 PAPSS1 GRAP2 USP18 OTUB2 ADCY9 FEZ1 MPP2 CCR7 ACAP1 CDKN1C NR4A1 WSCD2 ACACB RBM11 GRB7 PCED1A CEND1 BCAS1 BMF SLC37A1 TSC22D3 S100A10 CTSE ZDHHC19 SLC22A17 MFAP2 RND2 SLC7A8 PSD FAM131C LCN15 NDRG1 WNT9A CDK18 PTPRU NPW CDC42EP1 SYNE3 PROCR COL8A2 UNC13A LOXL4 ALX4 SLC4A11 SEMA6C ELOVL3 ARMC12 C11orf21 PPL RHPN1 A2ML1 SHC2 SYPL2 APOE RHBDF1 SRRM3 COL6A1 ZAP70 CADM4 TMEM92 ANXA6 SLC30A3 EPHB6 GSTM2 PLCB2 ABCC3 LPCAT4 TSPAN15 TNS4 NHLH1 PLCH1 USH1G H2AC13 GSDME GPC2 MTCL1 TMEM125 PRTN3 LIF TAC3 EGR1 HLA-C LRFN3 GJD3 ABCD1 CD44 SCAMP5 SFRP5 ADSS1 EXOC3L2 SQOR TP53INP1 SELENOP TP53I11 LDHD KCNMB4 MFGE8 SAMD14 RASA4 KCNJ4 SHF SCARF2 L1CAM HOXC10 ERBB3 SHISA4 THEM6 FBXO44 SULT4A1 MT2A FAAH TFRC PTGIR CACNA1F NYAP1 NPAS1 MAFA CACNA1I SHD FAM50B DAPK2 ARHGEF17 NLRP7 DRC12 NTRK1 RNASET2 ENG CSRP2 SLC25A37 TMOD2 CRABP2 NINJ1 CORO1A RCN3 SLC7A7 FERMT2 ADPRH RNF183 TRABD2A LRRC73 AIF1L SERPINE1 ZNF80 PLAAT4 HNF4A TRPA1 EPSTI1 RNF208 SCN8A RARRES2 AHSP NYNRIN EVI5L SLC35E4 SDC1 PRF1 LHPP ESPN GLI1 A4GALT VPS37D TRIM67 SLC44A2 ACHE CYP3A5 PYGM SEMA7A ADCY6 IFI27 PRSS1 KHK GALM NRL ITPR2 PTPN6 DHDH LAMC1 RCOR2 EMILIN2 S100A14 IGFBP4 GRAMD2A TRIM10 FADS3 NLRX1 NOSTRIN ASS1 GPRC5B CCDC22 RGS16 SLFN14 CA9 ACSM1 TMEM145 ACRBP IL17RE COL9A2 SH2B2 PRSS38 CYP4F2 NXN ANXA9 GALNT6 STXBP6 ARL4D NXPH3 TINAGL1 HAMP HBM VWA7 FAXDC2 SEMA4F GATA6 FOXD1 RHEX ZSCAN18 TTLL1 ASB13 DNM1 G0S2 TRNP1 TMEM51 RPRML TMT1B UBTD1 PAGE4 WAS TTC39A SASH1 LGALS3BP CCDC136 CSF1 RGL3 TENT5B BGN LGMN GMPR NPHS1 SP7 SP9 IL18R1 GPX5 CR2 PLEKHA4 ATP1A3 GFAP ZNF862 SLC45A3 ATP4A RNASE1 RASGRP2 PGBD2 DENND2C LFNG CCRL2 CYP2S1 EXTL1 HDAC11 VWA1 MAGEH1 SLC5A5 SPACA3 PACSIN1 FAM171A2 CLU FLNC DNAJC22 CAMSAP3 KASH5 BSPRY TMCC2 COL6A3 SUGCT LRRC32 PLCG2 OGDHL MAP4K1 PAEP TM6SF1 PCK1 ENAH PHOSPHO1 AIFM3 BOK SPTBN4 PCDH1 F8 RNF144A SPOCD1 RASGEF1C NXPH4 RENBP CSF2RB CXCR4 PHLDA1 RIPOR1 C1orf116 TMEM86A LEFTY1 RHBDL3 LRP4 CA12 CERS1 CLGN MAGEA8 ASPHD2 LCN2 SPI1 HVCN1 ZNF229 WWC3 FBXL16 ACOT11 CD52 COL1A1 ABR CCND1 NRXN2 LRRC20 TSPAN7 FAM178B GJA4 PRX STAR SOWAHD CA4 CACNA1H SH3KBP1 CDC42EP3 LY6G6F EFNA2 GAMT PRSS3 PRSS50 HPN WNT10B KCNAB1 CHRM4 GNG8 PGF CYTH4 OTOP2 C1QL4 ATP1B2 CSF3R CRYBG2 AQP1 C1QL1 SH2D1A S1PR5 BRSK1 GLRX RTN4RL2 TCEA2 RRAD ALOX12 CD7 SLC2A1 TMEM8B DOCK2 NES SYT11 NGEF ANKRD24 SHFL NUPR1 MEIS3 CITED4 PRPH THBS1 PDZD4 ACP6 SECTM1 ESAM MAPK8IP2 ACVR1C SWI5 EPB41L1 TCF15 RECK YPEL3 CD19 CD74 DISP2 TIMP3 HES7 HACD1 PTPRJ PALM3 C1QTNF6 HAPLN2 RABAC1 NACAD CYRIA ZFP90 EEF1A2 CFD FLT3LG ARL11 ADGRG3 FES SLC27A6 ATP8B3 ARHGAP4 MXRA7 FDXR SYNGR1 KRT19 ZNF331 WIPF3 SPATA20 CRB2 TCEAL5 SPINT1 CTTNBP2NL LTBP3 ABHD6 APBB1 CLCA1 RRAS MICAL1 PAPLN RAB20 TBC1D1 ITGA7 JUNB PLLP CCNO HELZ2 SYT3 LRRC71 EMP2 TAP1 FCGR2C C11orf96 ENTPD2 CDR2L BICDL2 CSDC2 PPFIA4 VAV1 BATF3 SLC16A10 PIK3AP1 KIF5A SLC67A1 RUNX1 SH3BP2 DIPK1C ALS2CL TIE1 ACSL5 B4GALNT4 FOXD3 CACNA2D2 CEBPA TMEM164 HCN2 DES HS1BP3 PPIC ANPEP TTYH3 ARAP3 NMUR1 LY6G6D ABCB9 CLDN6 PTGS1 CNN1 SLC2A10 PPP3CA PATL2 LPAR2 RAB3A DGAT2 UNC5B GJB5 GSTO2 MGAT3 TXNIP ARMC9 FSD1 ITGB4 REEP1 LTF APLP1 LGI4 LYPD3 ABLIM3 BCAS4 NPM2 DHX58 NCKAP1L HAS1 MROH6 ST3GAL1 TMEM132A RTBDN C1orf226 HOXC13 CYP2F1 RAB3B PLAAT3 BMX FGF11 NECTIN4 LYRM9 CD82 CR1L ABRAXAS1 WDR54 SLC52A3 GRN KIRREL2 LTBP2 LPCAT1 CPNE5 CD40 PLA2G6 TFEB RFK CLCNKA CLCNKB REM2 ACSF2 PTPRF SEMA3F TRIM63 TMC4 COL6A2 LARGE2 HSPG2 PCBP4 GAD1 TMEM40 GSN PECR KCND1 INPP5D PTK7 PARP10 GPR153 CPXM1 RPS6KA1 TBC1D16 GDPD5 LUZP4 REEP2 STK32C MAPRE3 PAQR8 DBNDD1 CLIC3 STON1 ADM TNFSF9 SORD BTG2 SLC12A7 HEYL METRN MS4A3 GFI1 ARHGEF10 AP3B2 KIF17 CHP2 SLC11A1 CD33 ITGB2 DCST2 MAGIX CRAT ARHGEF40 LBH RAB26 PRICKLE3 GRIP1 SEMA3B ASAH1 MT1E SLC22A31 PITX3 ACE KIT PBX1 SMIM24 TBC1D2 CRIP2 MYL9 RALGPS2 KDF1 CUEDC1 SLC9A5 ZNF256 LAMB1 TNS1 TMEM221 TCN1 ANXA4 DEPP1 SEMA4A AGAP2 CPT1C FCGR2A ALPK3 KANK1 MYO5B NOTCH2 FOLR1 ASAP3 ACOXL ARHGEF6 GXYLT2 CHRD KCNN1 PFN2 SELENBP1 CD70 CD79B ZNF605 LRP1 NOS1AP TCEA3 CASZ1 TGM2 VSIR SACK1A TRAPPC6A TJP3 IGFBP6 MYORG BHLHE40 GBGT1 MYO1F CBLC GPR162 TRIM29 SCRT2 IFI6 GCKR PLEKHA7 CDH24 ATF5 PKIG SSC5D C1S PTPRN APOBR SLC46A1 PPP1R16B SHISA7 CGN MNMIP1 GYPB CD68 DENND1C MERTK RGS9 ULBP2 PVR EPB41L4B STK39 SH3GLB2 MELTF SLC39A13 ACVRL1 AIF1 ASIC4 MEX3B CAMK2N1 ASGR1 LHX1 ADAM8 OLFM2 COL18A1 RNF224 GAA RCAN3 HLA-E DLGAP3 RTN4 DUSP21 TSPAN5 PALM RHBDF2 TSPAN18 IKBKE ART5 CACNB3 ASCL2 PDZK1IP1 CBX7 COL25A1 TMCO4 TNFSF12 GNAO1 BEX2 DRC7 TRANK1 ANO9 ASIC3 PMEL ISG20 TPD52 TPPP MCEMP1 SYTL3 ZP3 RASSF5 ADAM19 PPM1J ADGRL1 JDP2 CD93 RELN ITGAM SEC14L5 FNDC4 ARMH4 COL26A1 GPT2 HIP1 RASL11A VSIG2 TPPP3 JAK3 SERPING1 C3 LMOD1 IDH2 TSPAN12 TNFSF14 ARRB2 S100A6 CNIH2 DUSP9 HPCAL4 SLC6A19 APOC1 KCNS3 ENO3 FOXN3 TNNI3 CERS4 PITPNC1 CUL9 RPL3L IFIH1 NKD2 SLC4A3 LINGO3 LRRC4B PLAT IGDCC4 PRG2 NAV2 PSMB9 DDIT4 RUNDC3A RINL SH3BGRL3 CEACAM19 KLK2 DLK1 RAB11FIP5 MUC4 KCNJ11 SMAD1 PADI4 GJC1 DUOX1 FNDC5 KIF3C SYTL4 DNAJB5 UROS PCOLCE SLC44A1 EXOC3L1 SCN1B ACP5 NGFR LGR6 GAL3ST1 ZNF556 EPS8L2 SUSD3 S100A1 CCDC88B XYLT2 GABBR2 ASPNAT SDC3 LITAF SHANK1 EFHB MTMR11 ASPHD1 PDGFB ARHGAP10 FXYD1 SLC4A1 SV2A CAMKV LYVE1 DENND3 FZD4 KCNQ4 NUTM1 LTBP4 NOXA1 TSPAN33 C2orf81 HEPACAM2 BCAM RAB30 FMNL2 MMP11 HBA2 MYBPC2 HSPA6 LRRK1 ETHE1 TUFT1 PRRT1 CRYBA4 RAB3D TENT5C ROBO3 MANBA LGALS12 RHD HSH2D MYBPHL GUCA1B PRMT2IP ALPL TNFRSF14 GPR137B NPC1L1 GNAZ SNCB BCL6 MYL7 LAMB3 ALAS2 EGLN3 IL12RB2 CRIP3 PSAP BTBD2 NRGN PDLIM2 ADAM11 ANXA3 ASIC1 PTGDS RIMS3 FGF17 CAPN5 HID1 EMX1 VDR LDAF1 GIPR SLC6A8 ITGA2B FOS ACVR1 BIK FOSL2 KIAA0040 TMEM54 CEBPE EFHD1 PRSS2 FHDC1 DNAJB2 PRSS8 SPMAP2 LBP TEX19 ALOX5 SMAD7 CAVIN4 FBXO41 TUBB2B PKDCC ADRA2C ACSBG1 SEMA3G DOCK6 GRIK5 ENDOD1 FGD3 PTCRA CRYL1 UPK1A CDK14 CCDC9B NCR3 TLN2 JUN ADAP1 PCSK1N CD37 TTYH2 ARHGEF16 ODAD3 PAIP2B THEMIS2 ABCA2 SLC25A39 LCN10 MSRB1 ZNF608 HLA-B AHNAK ADGRA2 ZNF155 ADAMTS14 SLC16A5 ZNF595 SMIM29 CDC42EP5 CA2 HES2 AMHR2 OAS3 VIL1 SETD7 TRIM15 GOLGA7B PLPP7 HBA1 SPDYC MT1X AAMDC EFNA1 KCTD17 TPM4 IGSF9 DENND11 ARHGAP30 RGS3 EFCAB12 SLC34A3 PYCARD ZNF284 ODAD4 OPTN SMTNL1 C2CD4C MT1F CRLF1 PNCK SNPH ZNF358 BIN2 FBXO2 WASF3 SAXO6 PDE4C VRTN UBE2H HSD17B6 SPARC TRO COX6B2 NXF3 EHD3 ADA LIPC CD9 IER3 GPR4 GPCPD1 SLCO3A1 TRPC3 MLXIPL INHBC OPRL1 MET KRABD1 AQP7 GNG7 MSI1 LHX5 PRSS16 MFNG YPEL4 IER5L AURKC ELF3 TK1 SBK2 WNT11 INHA CA1 KRT13 UBE2L6 SUCNR1 FBLN2
Column: 13072_2016_65_MOESM3_ESM.xlsx-NaBut-increased_expression-gene

Genes (229): ZDHHC20 ZNF232 H3-5 UFC1 ANKRD50 CWC22 NRIP1 NUP62CL KIF14 ELF1 STRIP2 CFH TFAM SOX6 LANCL2 HDHD5 HAT1 IGF2BP1 BRCA2 CENPC MYO16 ZFPM2 ABCE1 FUBP1 NFYA EEA1 DCBLD2 LRRC8B AFP DSG2 SEPHS1 CARD11 ATP6V1C1 QSER1 LSG1 IFITM1 WARS2 MAPK6 CDKN2C BAZ2B TMEM87A KIAA0586 EREG MPHOSPH6 SLC19A2 ETFRF1 PPIP5K2 F2RL3 MCCC2 RPS6KB1 USP5 TAOK3 SS18 PIGW NIPSNAP3A USP47 HMGCS1 GALNT5 UBE2E3 GYG1 MUC1 SPC25 NFKB1 TMBIM4 BDP1 GTF3C6 PTPRR PTPRC GBE1 PHACTR1 GFM1 PANK1 NUCKS1 RXYLT1 EMP3 WSB2 MAST4 CPSF2 TRMT5 ECPAS NETO2 C21orf91 CMTM6 PPP4R1 RBM19 FADS2 TNPO1 IDH3A KCTD9 INTS10 DESI2 LTV1 CTSC ITM2A TRMT1 GPATCH4 PDE3B UBE2G1 TOMM22 ZBTB2 SLC25A13 TTC27 SGSH UTP15 CSE1L KIF21A ANAPC1 SLF1 MTMR1 WASHC4 SOX5 GAL TYMS SCN9A SBDS CASP3 MVK RRP15 TIMCC NQO1 CFAP69 MAGI1 CETN2 AVEN AKAP11 FNTA JMJD1C ATP11C CENPE ARID2 H3-3B SPAG6 HSPH1 KISS1R ADI1 CFHR1 PEBP1 HSD17B7 SPTBN1 CASD1 BCAP29 CEP43 NDUFA5 PPP4R3A KIF2A ALG6 MAP1A CCDC138 GABPA FAM168B BMP10 CAB39 TOP2B ERAL1 HMGB1 NCKAP1 IPO4 SLIT2 E2F8 LIN28B RIMOC1 TM4SF19 NMI LSS SAYSD1 EIF1AX SOS2 NUDT15 RCC1L NUP50 UTRN SLC12A2 TASOR2 ABITRAM PTER HMGN2 MGST1 ZC3H12C RBM3 POLE4 BCLAF1 RPP40 HECW2 SC5D PUM3 GXYLT1 LPL ODC1 ANGPT1 POGLUT3 HSPD1 PLA2G3 IGF1 CYP51A1 KPNA4 MDGA1 UROD SPPL2A EIF4G2 UBE2J1 DNAJA1 SLC38A5 ARHGAP21 SLC71A1 CEP135 BAZ1A HTR1F ACTR6 KIF18A TMX4 DEUP1 PTP4A3 CUL1 SACS QTRT2 ARHGAP24 STOM SMC2 ADAMTS3 FNDC3A ASPM SOCS2 GAR1 PSMG1 SPTA1 UTP20 CPNE3 UBXN8 HOXB2
Column: 13072_2016_65_MOESM3_ESM.xlsx-NaBut-decreased_expression-gene

Paper: PMC4833939
